Paper: PMC8714865
Gene lists read by software from the paper's tables and supplementary files (Rummagene). Names were converted to human gene symbols, whatever the organism studied; row order is not kept.

Column: v1.xml-Table_2-Group1_MDm
Genes (18): HAPLN3, GRIN3A, SDHB, CYB5R1, GNAL, CHRM3, GRM8, FBXW7, CACNA2D3, SCN8A, SCN1B, RTN4R, PYGL, GABRA5, TRH, HTR7, NRSN2, MAP2K2

Column: v1.xml-Table_2-Group2_MDm_MDl
Genes (28): GBX2, SLC6A7, NECAB1, TNNT1, SCN1B, NFXL1, ALDH2, GABRG2, PKIA, OPRM1, CCK, TSPYL4, MSMO1, GFAP, SPARC, PAK6, VAV3, PLCH2, MAPK3, DGCR2, SLC17A6, MRPL38, TSPYL2, CDH6, CERK, MAPK1, ATP2C1, ANK2

Column: v1.xml-Table_2-Group3_MDc
Genes (17): MAGEL2, IGSF21, ZNF521, EGR1, N4BP2, RELN, KCNQ3, GABRA3, TSHZ1, PCP4L1, GRIN1, MEIS2, PTGR3, ARHGAP32, ITPR1, KIT, ADD2

Column: v1.xml-Table_2-Group4_MDc_MDl
Genes (18): ROBO1, GNB4, NETO1, PCDH19, CADM1, NRXN3, NR4A1, ADAMTS2, UCP2, NDNF, CBLN1, GAD2, GJD2, CUX1, CACNA2D1, OTX2, LMO1, CHRNA4

Column: v1.xml-Table_2-Group5_MDm_MDc_MDl
Genes (50): ADARB1, AGPAT1, ATP6V0A1, ATP1B2, AP3B2, CACNA1A, AFF2, BRAF, ACLY, AMPH, AAK1, ABAT, ADM, CACNA1C, CALB2, CACNA1E, CACNA1H, ACE, BMAL1, BACE1, CAMKV, CACNA1G, CACNG8, BTBD3, AARS1, AKAP8L, CBLN4, ARL6IP5, B3GALT2, BRINP1, CA10, ATRX, ADGRL1, AUTS2, ANP32A, ACHE, ADCYAP1R1, ANK3, ABLIM3, ANXA2, BBS2, APBA1, ARCN1, BDNF, ANOS1, ATP6V1C1, BRSK2, ATP2A2, ALDH5A1, ATP8A2

Column: v1.xml-Table_2-Group6_MDl
Genes (50): CCDC184, CRTAC1, CPLX3, CTNNA2, EFNA5, DLG4, DSCAM, CPNE7, CYRIB, CDH8, CDC34, FOS, CYRIA, CPNE6, FAM43A, DEXI, COL25A1, CLASP2, DLAT, CLMP, CIAPIN1, EDEM3, FXYD6, DLGAP4, EPC1, EFNB3, CTTN, DMTN, CNTNAP4, FHOD3, CTNNB1, CDHR1, FIGN, DPP6, DGKZ, CIT, CLIP2, EPHA4, FAM3C, CCK, FNBP1L, CHRNB2, CD47, DPYSL5, FOXP2, CLMN, CORO2B, CLSTN2, CHD3, CSPG5

Column: v1.xml-Table_2-Group7_MDm_MDc
Genes (50): INSYN1, IGFBP3, GAD1, GAP43, LIMK1, INSYN2A, GRM5, GUCY1A1, LRRTM1, L1CAM, GSTA4, GLYR1, IDH2, LRP8, GLRB, INA, GSK3A, HTR7, INPP5A, KITLG, GABRA5, LIN7A, LHX9, HSD17B12, LHFPL3, LHFPL6, GTF2I, JMJD1C, LRRC3B, GRID2IP, LEF1, KCTD17, GPR153, HS6ST3, LGI4, IGFBP6, GABRB3, HSPD1, GSG1L, HRH3, KCNH2, KCNAB2, GRM4, KCNH8, LGALS1, GPM6B, GIT1, KCNMA1, KCTD2, GNAS

Column: v1.xml-Table_2-Unnamed_7
Genes (50): NTS, PACS1, NECAP1, NDUFB7, NRN1, NPTXR, NBEA, NSG2, LY6H, NECAB2, PCDH9, NUTF2, NTRK2, PAK5, PHACTR1, PEX5, NREP, MBOAT7, PJA2, MEF2A, MICU1, PDE5A, PAMR1, OPRK1, NEFM, PCP4, NRIP3, NRXN2, PCDH17, NSDHL, OGFRL1, MRAP2, NPTX2, MARK1, PI4KA, PAK3, NCDN, MAL2, PAM, NTNG1, NYAP2, METTL9, NLGN4X, MAP2K1, MTCH2, MTMR9, PCDH10, PITPNA, NR1D1, LYNX1

Column: v1.xml-Table_2-Unnamed_8
Genes (50): SLC12A5, SETD2, PNISR, RCAN2, RAB1A, SLC8A1, SLC9A6, RASSF4, SLC29A4, RASD2, SETBP1, RORA, SDK2, PRKCG, RTN4RL2, SLC2A13, PRR12, SHANK2, PODXL2, SCG2, PRDX2, SERPINF1, SLC39A6, PRICKLE1, PTPRO, SEMA6D, SFXN1, PRPH, SCN3B, PPM1G, RASGRP2, PRKCD, SEZ6, SIPA1L2, REEP2, PRDX6, SERPINE2, SLC17A6, SAMD14, SCN1B, SLC39A10, PTPN3, SNAP91, SLC24A3, RBFOX1, SHOC2, RBFA, SMG7, PLEKHG1, SEMA7A

Column: v1.xml-Table_2-Unnamed_9
Genes (41): TGFA, TSPAN2, SYN1, ZIC1, SYNJ1, TOX4, WDR47, STMN4, ZNHIT1, TM2D3, WNK2, ZIC4, TRPC3, WNT4, VGF, VSTM2B, WLS, TOMM70, WNT7B, TOMM20, SYNGAP1, TBC1D24, TPPP3, TMX4, SPOCK1, USP9X, USP11, SRPK2, TIMP2, VDAC2, VWC2, ZDHHC14, SUSD4, SRSF5, SYNPR, VAT1, STXBP6, SRGAP2, ST6GALNAC5, TMEM179, SORL1

Column: v1.xml-Table_2-Unnamed_10
Genes (33): BHLHE40, EIF4H, RANGAP1, PPM1A, LYPD1, DNAJC7, PCSK5, PITPNC1, RADIL, PRDX3, CACNG5, SYN2, GPX3, KLHL1, KMT5A, GRM7, EPHA5, PDE1B, CSDC2, CCNDBP1, ENTPD2, FARSA, OPCML, CCN2, SV2B, IRS4, CLVS2, GPRIN3, SNCA, ARL10, TMEM215, SHOX2, APRT

Column: v1.xml-Table_2-Unnamed_11
Genes (14): PTK2B, CRH, MAPK11, CNKSR3, SLC6A3, PMP22, GPR161, CDKL5, KCTD1, PDZD2, SCUBE1, NPNT, NTN4, NECTIN1
